Paper: PMC10899256
Gene lists read by software from the paper's tables and supplementary files (Rummagene). Names were converted to human gene symbols, whatever the organism studied; row order is not kept.

Column: 41467_2024_46166_MOESM4_ESM.xlsx-proteinGroups-Gene_names
Genes (280): ABCC9 ABL2 ACBD3 AGK AHSA1 AIFM1 ANGPT4 ARHGAP8 ARHGDIA ARK2N ATP5F1A ATP5F1B ATXN10 AXDND1 BICD2 BLMH BLOC1S3 BLOC1S5 BLOC1S6 C17orf75 C1QBP CAB39 CAPZA1 CAPZA2 CAPZB CARS1 CBR1 CBR3 CBS CCT2 CCT3 CCT4 CCT5 CCT6A CCT8 CEP170 CFL1 CHORDC1 COPB1 COPS3 CPD CPVL CRKL CSDE1 CSTB CTNND1 CUL3 DARS1 DCAF1 DCD DDB1 DDX17 DDX20 DDX3X DHRS7B DHX9 DNPEP DSC1 DSG1 DSP DTNBP1 DUT EEF1A2 EEF1B2 EEF1D EEF1G EEF2 EMD ESS2 FAM91A1 FKBP8 FLYWCH2 GAPDH GART GCLM GEMIN4 GMPS GOLGA1 GOPC GPX1 GSR GSTA4 GSTM2 GSTM3 GSTM4 GSTP1 H4C1 HBB HDHD5 HNRNPF HNRNPK HNRNPU HPRT1 HSD17B10 HSDL2 HSP90AB1 HSPA4 HSPA5 HSPA8 HSPA9 HSPB1 HSPD1 HSPH1 IARS1 IGF2BP1 ILF2 ING3 IRS4 JUP KBTBD6 KBTBD7 KCNJ13 KPNA2 KRT2 LANCL1 LARP1 LDHB LPL LTV1 LUC7L2 MAGED2 MAGED4 MAT2A MAT2B MB MCM3 MDH2 METTL26 MGST3 MIF MLH1 MMACHC MRE11 MSH2 MSH6 MTPN NACA NAP1L1 NCOA7 NPM1 NSF NUCLEOLIN NUP93 PAICS PCNA PEAK1 PHB1 PHGDH PHKA1 POLD2 POLD3 PPIA PPIL1 PPIL4 PPP2R1A PRDX1 PRDX2 PRDX5 PRKAA1 PRKAA2 PRKAB1 PRKAG1 PRPF19 PRSS3 PSMC3 PSMD11 PTGES2 RARS1 RCC2 RGSL1 RPIA RPL10A RPL11 RPL12 RPL13 RPL14 RPL15 RPL17 RPL18 RPL18A RPL19 RPL21 RPL23 RPL24 RPL27 RPL27A RPL28 RPL3 RPL31 RPL35 RPL38 RPL4 RPL5 RPL6 RPL7 RPL7A RPL8 RPLP1 RPLP2 RPN1 RPS10 RPS11 RPS13 RPS14 RPS16 RPS17 RPS18 RPS2 RPS20 RPS23 RPS25 RPS26 RPS3 RPS3A RPS4X RPS5 RPS6 RPS7 RPS8 RPS9 SDE2 SDHA SERBP1 SF3B1 SFXN4 SKP1 SLC16A1 SLC1A5 SLC25A11 SLC25A3 SLC25A6 SMC5 SNRNP70 SNRPD1 SNRPD3 SNW1 SRBD1 SRGAP2 SRPRB STK11 STRADA STRADB STRAP TBC1D10C TBC1D23 TBC1D5 TBL2 TCP1 TF THOP1 TMED10 TRIM10 TRIM4 TRIR TTC21A TUBB TUBB8 TUFM TXLNA TXN UBA1 UBXN1 USP15 UTS2 WASHC3 WASHC4 WASHC5 WDR11 XDH XIRP1 XRCC6 YBX1 YBX3 YWHAE YWHAQ YWHAZ ZBTB33 ZC3HAV1L ZFP82 ZNRD2

Column: 41467_2024_46166_MOESM5_ESM.xlsx-Downregulated_in_sgTBC1D23-Gene_names
Genes (94): ABLIM1 AHNAK AKAP10 AKAP12 AKAP9 APC ARHGEF11 ARVCF ATF7 BACH2 BBX CAMSAP2 CDCA8 CDK13 CENPU CEP170B CNOT12 CTTN DCAF5 DDI2 DDX41 DLX2 EIF4ENIF1 EIF6 ERGIC2 FAM53C GOLGA4 H1-3 HELB ITFG2 KIF18B L3MBTL2 LMNA LUZP1 MAP1B MAPT MPHOSPH10 NADK NASP NHSL3 NUP153 OSBPL11 OTUD4 PAFAH1B2 PANX3 PARP1 PCF11 PHIP PHLDB2 PI4KB PLEKHA1 PLEKHA5 PLEKHG3 PLPP6 PML POLE PPP6R2 PRKCQ PRMT2IP PRPF40A PSMC1 PTOV1 RAB3IP RAI14 RBBP7 RPS2 RPTOR RRP1B SEC23A SENP3 SF3B1 SIN3B SLC36A4 SLX4 SOS1 SPEN SRRM1 STK17B SYNE2 TACC1 TALDO1 TASOR2 TMEM17 TNRC6B TOPBP1 TRAFD1 TRIP6 UBN2 ULK1 VCL YEATS2 ZC3H13 ZNF174 ZZZ3

Column: 41467_2024_46166_MOESM5_ESM.xlsx-Upregulated_in_sgTBC1D23-Gene_names
Genes (37): ADD3 ANK2 ARFIP1 ARID1A ATP7B BCORL1 CCDC88A CDT1 DCAF1 DENND2C DMXL2 DOCK7 FAM135A FAM174C FMNL2 MSL2 MTOR MYBBP1A NIPBL NRDC NUMA1 NUP93 PANK1 PKP4 PPP6R3 PRDX2 PTDSS2 QTRT2 SPEN SRFBP1 STAU1 TAB2 TYK2 ZBTB34 ZCCHC8 ZNF142 ZNF318
